Gene lists read by software from the paper's tables and supplementary files (Rummagene). Names were converted to human gene symbols, whatever the organism studied; row order is not kept.

Genes (8): LEP, NPY, IL15, COMP, CD14, SERPINA2, CD163, IL6
Column: 12891_2018_1955_MOESM1_ESM.docx-0-Marker

Paper: PMC5800026
